Gene lists read by software from the paper's tables and supplementary files (Rummagene). Names were converted to human gene symbols, whatever the organism studied; row order is not kept.

Genes (685): FOXO4 RXRA EPCAM ZCCHC12 TPD52L1 STON1-GTF2A1L CPM AHNAK NFATC1 CDH13 EBF1 RARRES2 BCL6B DOCK1 SLC25A48 TAC1 CHST3 TRIM36 BEX4 KRT5 CASQ1 BASP1 CHDH BOK SPACA6 RGS4 LHX2 HSFX1 IL3RA FGF17 ADAM33 UACA CISD1 NOTCH3 FGF12 C12orf42 CD14 ATP1B1 NAP1L3 MRPL32 PYM1 RFTN2 ITPKB CCDC154 TMCO4 H2AC8 FREM2 MCHR2 DDR2 CNTNAP2 TIMM17A GPRASP1 RNF182 PRX EVA1B ITPR3 PPIC MID1IP1 ELMO3 PAK3 SLC12A1 YWHAB HAMP RIPOR3 APP TIE1 FARSB GOT1 ACSF2 ZWILCH SERPINI1 UBE2V2 NAP1L2 CCKBR CACNG3 PNMA5 HIGD1B EPOR IZUMO4 ERFE AMIGO2 CMAS NKD1 PEG3 SLC4A1AP PHYHD1 NECAB1 BEX3 KLF2 MAL2 NPFFR1 DNAJC6 RAB3A TOMM20 SMTN GPT CTDSP1 ROBO4 ITGB5 ENO2 TCEAL6 ADCYAP1 WDR54 LRTM3 CDRT4 MORF4L2 EFCAB12 OLFM3 ARHGAP42 ZNF621 NUDT11 H2BC8 GJA1 PRDM16 PSMA5 INPPL1 FCGR3A DRGX PEAR1 RPA3 TTPA KCNA3 HRK NPTX2 UQCRH FUCA1 NACC2 DNAH11 CD34 STXBP4 MRGPRF ARHGAP31 MKI67 ZGLP1 FGFRL1 SLC12A4 BMP7 TXN FZD8 CD40 S100A4 PARP2 FREM3 IQGAP3 ZNF184 YWHAG VWA2 SYP CLDN15 TUBA4A DESI2 PLK2 BCAT2 ANTXR2 TIGD5 ANXA3 PMAIP1 SLC25A18 SPX SOX13 RBM38 CRB2 ARRDC2 COX6C PPEF1 CCDC141 ZIC3 GPSM2 SALL3 FOXF1 SNX10 SERTM1 INPP5F LRRC32 NWD1 PPP1R13L MPST PREPL IL20RA ZNF860 TGFB2 PERP ACOT4 MRPL3 MYG1 SLCO4A1 NSG1 PAQR8 FLT1 NR4A3 QRICH2 MICALL2 BFSP1 SEH1L GADD45A XK DOK1 CENPVL3 PSD2 PRKCH NFATC4 KIAA0930 AP2M1 XAF1 PLXNB1 ITIH5 ATP6V1G2 RIN2 MINDY1 KCNJ10 RGL3 MDGA1 AK4 RNASEK AQP6 MTSS2 RAPGEF3 GPR158 EMP2 IGF1 ARHGEF40 SNCB C2orf80 PSMD12 LATS2 RAB3B LYRM9 TNFRSF10D FXYD3 WASF1 GPRASP2 IL17RB YWHAZ NAT16 FOXC1 SEC14L4 EMD ITGA10 NAP1L5 PRMT8 TNXB SLC6A12 TEAD2 YWHAH GAP43 PRELP FZD9 DSTN PCP4L1 GABRQ SERPINF1 CREG2 NOCT PHETA1 CAMK2D CLEC1A MCM7 VMAC PCYOX1L PAK1 SLC12A7 TRIP10 PPARA EIF4A2 CABLES1 TMPRSS5 CAP2 CCNA2 ERLEC1 BHMT2 MYO1G SMOX ZWINT WARS1 POLR2K TPI1 HOMER3 VGF MT-ND3 CAPN2 KANK2 GSDMD NMNAT2 PGRMC1 COL25A1 STMN1 TBX3 TFCP2L1 ZIC2 TMEM158 FANCC NBEAL2 INA ACTR10 GNG2 FBF1 TCEAL7 CLEC19A HMCN1 ATP6V1E1 PLCB3 CEBPZOS DLL1 COX7A2 PKN3 SLC46A1 C8orf48 HIF3A ZIC4 EID2 EPHA2 LRRC3 GUCY1B1 DDIT4 PHF21B TCP10L VDAC1 NCALD ATP6V0C FLT3LG SCN2A CORT NME1 UBE2N CYP4F12 CAPNS1 HES6 ZIC5 ANKK1 ADAMTS2 SNAP25 MAFF VAV3 GRIN2C AK5 KCNF1 GDA ZNF254 HTR2C ACSL4 SUB1 SYNPR VAMP2 ATP6V1B2 PARD6G SNCG SLFNL1 MAGEE1 RAB6D RGCC DACH2 ACACB PARD3B FBXL7 SUCLA2 RAI14 ATP10A TUBB3 GPER1 PCSK1 LOC107984876 PRKX ROBO2 IRAG1 BCAS2 GLRA3 GAD1 CCDC184 STYK1 NEUROD6 SULT4A1 HAPLN1 PPP3CB CLEC18C CARHSP1 CEP152 SNX33 ENC1 FANCB SCN5A LRP5 SLC39A10 ZNF69 SYT16 PPP1R14C PLEKHB1 PPP1R3G KLF15 CRYM TNNI3K ZBTB20 DUSP4 SNCA HMGCS1 DYNLL1 CDKN3 RCAN2 ACSS1 TNFSF9 KCNB2 RBM3 IGDCC4 CALB1 PJA2 SEZ6L2 RFX2 LPIN3 ZNRF3 GGCT SLFN12 NCKAP5 GPR35 GJB2 ATOH7 REP15 DDIT4L MYO10 MAP7D2 YAP1 PITHD1 ATP1A2 PTH1R HIPK2 CALY DLG3 PYROXD2 GJD2 RGS9BP OR2L3 HEPH CARD6 PLEKHA7 PENK F5 SCN3B FYCO1 PLIN4 APOBEC3F CARTPT SULT1A4 CCDC88B UBLCP1 ST8SIA6 OTOGL GDF11 SPHKAP EGFR RPH3A MYORG ATP6V1D ITPRIP HIP1 PRPS1 MLLT11 SHROOM1 GPAM CDKN2C NOTCH2NLB BEX2 COL5A3 ARHGEF5 DYNLT3 TM4SF18 C3orf80 OR7C1 TSPAN12 C17orf58 CD24 SYT5 DEGS2 DCLK1 PRKCG COPS4 SVOP UHRF1 DYNC1I1 NELL2 TNS1 SMIM18 NDFIP2 PRKCD CHGB GRAMD1C CRHBP PTGER3 NSG2 PRC1 SLC6A11 PDGFRB DIPK2B ANKRD40 SLC52A3 FBLN1 ZIC1 LRP4 TINAGL1 PCMT1 TAGLN3 SST PPP1R2B ZCCHC24 HYAL1 NECAP1 NDFIP1 MYO1C SNTA1 TMEM17 PGM2L1 CA10 SYT1 RBMS2 KCNE4 OR2L2 FOXD1 MAP1B H2BC15 RTN3 CLEC18A A2ML1 MAP4K4 LRRC1 CAVIN1 CHST6 ASCL1 ALOX12B SOWAHB MDH1 ANO2 NEGR1 PLIN5 TMEM178A PYGM ZDHHC23 MT-ND4L PPBP BDNF ARMC12 GABARAPL1 ARHGEF10 CRH NEK7 SLC30A3 PNOC RBPMS COL6A2 RANBP3L HPRT1 INSM2 FOXO1 DOCK6 BACC1 SLC32A1 FMO5 PODN KIF5B NPY2R GNG3 PROB1 EVC TCEAL5 GDPD2 LPAR1 SYPL2 TRIM56 WSCD1 NRN1 MBOAT1 BEX5 EPHB4 TYMP COPZ2 ITFG1 MET RND1 RTP1 PGPEP1 HPN SASH1 RGS7 QPCT LDHA PDE5A NRSN1 ST8SIA2 LAPTM5 VWC2 OSTN RTN1 ANXA6 CCDC102A C5orf22 LAMB2 POLE P2RX7 CNTFR RHBDF1 ATP6V1A NNAT ERH NOTCH2 TCEAL2 ATP5MK EPHA5 HLA-B NXPH2 CNGB1 HSD11B2 AEBP1 MAGEH1 SYT10 TGFB3 GRTP1 RAB3C CDT1 PLCXD1 ERICH3 GPR55 GAREM2 PARD3 H4C5 ADAMTSL5 TRIL PCDHA13 FAM174A SCG2 ARHGEF16 PXN SYNJ1 ARL4D FAM3C CDR2L SIDT1 PNMA3 DEMA1 NAPB NRGN KIF1C KYAT1 G0S2 PGAM2 AKAP5 CDC14A CAMK4 PABPC4L NWD2 SYNE2 JAZF1 ADGRA3 COLEC11 EFHD1 TMSB10 ZNF423 CD200 G3BP2 FCGR3B RBP4 NBPF10 MEGF10 OLA1 PFN2 NYNRIN ABRACL TGM2 SMO AMH LCAT CSF1 PAIP2B CHN1 NXPH1 NDUFA5 CALM3 MOAP1 NBPF14 TSPAN13 KIAA1755 RAB27B PLPPR4 RFK GAD2 AIFM3 ANKRD9 FEN1 BEX1 ARPC5L
Column: 41467_2025_60378_MOESM5_ESM.xlsx-Sheet1-Unnamed_1

Genes (183): TFAP2B PSMB4 HDAC4 MED16 MRC2 FLNA CORO7-PAM16 POU3F3 KAZN BGN SPARCL1 CNTN2 CAMKK2 TNR PIGX ARHGAP31 ZNF33B NOTCH3 PTPRZ1 GRIN2B STK32C COL1A2 EPN2 AMER3 TRPM3 KCNMA1 XYLT1 ATP1B2 THBS2 MPRIP CYFIP1 DIP2A GRIK1 NOTCH1 CENPF YAP1 RNFT2 EXT1 ZNF526 CELSR1 TENM4 KIAA1549L EFR3B ADCY9 RASA3 GSE1 EPHB1 ASTN2 PRKAR1B PTN HSPG2 NAV2 NTN1 PHACTR3 ANTXR1 MAPK1IP1L SNRPN ATP1A2 COL1A1 EDNRB MEF2C SYNPO2L AGBL4 SORCS2 MAGEL2 MCF2L PITRM1 SBF2 NPAS3 FREM2 TBC1D22A SLC38A1 SHISA6 AGAP5 PTPRN2 GRID1 LDLRAD3 IGFBP2 SYNGAP1 FBXL7 TOP2A ZNF423 KIF1B FABP7 OGA RPTOR JAZF1 KCNQ2 LPL FN1 EPHA6 NOTCH2 SLC22A23 ID1 HS3ST4 RND2 KIRREL3 EML6 GZMB CCNY TCF12 CSMD1 SDK1 TNC EMSY COL4A2 COL6A3 HLCS SLIT3 ID2 LITAF PACS2 ADAMTS3 SORL1 COL4A1 MACROD1 COL3A1 DUSP18 NR2F2 SP1 DIP2C NALF1 ZFP36L1 TSC2 TECPR2 PLXNA3 GRIP2 KCNIP4 CTDSPL TXNIP ELFN2 PREX1 PPFIA4 LRP4 RAB11B DAAM2 ZNF410 LRRC28 ACTN4 AEBP1 PAX7 XRN1 RGS6 MMP14 FGFR2 KSR1 CTNNA2 MEIS1 PBX1 ZNF804A SPARC H3C2 COL4A5 NRG3 NEUROD6 CDH4 ZNF471 TTYH1 NR5A2 CA12 LRIG1 SRGAP2 SLC29A4 ATP2B3 TRAPPC9 EP400 SLC1A3 RBPJ GFAP ADGRG1 MKI67 RASGRF1 BEGAIN FBN2 KIAA0232 PAPPA2 SAMD12 NRXN3 LDLRAD4 CORO7 FGD4 TUT1 MSANTD3-TMEFF1
Column: 41467_2025_60378_MOESM9_ESM.xlsx-Sheet1-Unnamed_1

Paper: PMC12144123
